Source: Rummagene, which extracts columns of genes from supplementary tables. Genes are given as human symbols even where the study used another organism, and not in the table's order.

Genes (5): CD19, FCGR1A, FUT4, ITGA2B, PTPRC
Column: cells-14-00588.nxml-Table_3-Specificity

Paper: PMC12026402
